Paper: PMC4169643 (part 1 of 3)
Source: Rummagene, which extracts columns of genes from supplementary tables. Genes are given as human symbols even where the study used another organism, and not in the table's order.

Column: 13059_2014_426_MOESM4_ESM.xlsx-Table_S13-Unnamed_22
Genes (1491): AADAT, AAK1, ABCB7, ABCB8, ABCC12, ABCC9, ABCG8, ABHD16A, ABL1, ACACB, ACAD8, ACADL, ACBD5, ACCS, ACER3, ACO1, ACO2, ACP3, ACR, ACSL3, ACTA2, ACTB, ACTG1, ACTG2, ACTR3B, ACTR3C, ACTR8, ACVR1C, ACYP2, ADAM2, ADAM22, ADAMTS17, ADAMTSL1, ADAP2, ADARB1, ADGRE3, ADRB2, ADRM1, AFAP1L2, AFF3, AFG3L2, AFMID, AGAP1, AGAP9, AHDC1, AJM1, AKAP7, AKIP1, AKT1, AKT2, ALDH3A2, ALDH5A1, ALG1, ALG12, ALK, ALOX15, ALS2CL, AMACR, AMBRA1, AMOTL2, ANAPC1, ANAPC2, ANGEL1, ANK2, ANKAR, ANKDD1A, ANKRD24, ANKRD30BL, ANO1, ANO7, ANOS1, ANPEP, ANTXR2, ANXA4, AP1B1, AP2S1, AP5B1, APBA2, APIP, APMAP, APOL4, APOOL, ARFGEF3, ARFIP1, ARHGAP42, ARHGDIB, ARHGEF10L, ARHGEF17, ARHGEF18, ARHGEF26, ARHGEF3, ARHGEF33, ARL1, ARL13A, ARL2BP, ARL3, ARMC10, ARMC6, ARRB1, ARSI, ARVCF, ASCL4, ASH1L, ASTN2, ASXL2, ATAD1, ATAD3A, ATG14, ATG16L1, ATIC, ATP2C1, ATP2C2, ATP5PB, ATP6V0C, ATP6V0E2, ATP6V1B1, ATP9A, ATRAID, ATXN1, ATXN10, ATXN3, AUTS2, B2M, B3GALNT1, B3GNT2, B4GALT4, B4GALT6, B4GALT7, B9D1, BABAM2, BAG6, BBS5, BCAP29, BCKDK, BCL2L11, BCL6, BCLAF3, BEND4, BEST1, BLNK, BLTP1, BMPR1A, BMPR1B, BNIP3, BPTF, BRAF, BRD1, BRD10, BRD3, BRD9, BRINP3, BRSK2, BRWD1, BSG, BTAF1, BTBD8, C14orf180, C15orf40, C16orf96, C19orf18, C19orf47, C1QTNF3, C1orf116, C1orf162, C22orf31, C22orf42, C2CD3, C5, C5orf34, C6orf47, C7, C8orf33, C8orf34, C9orf72, CABP1, CACNA1D, CACNG4, CACYBP, CADM2, CADM4, CADPS2, CALD1, CAMK2G, CAPG, CAPN7, CAPN9, CAPNS1, CAPRIN2, CARS1, CARS2, CARTPT, CASC3, CASP6, CAVIN1, CBR4, CBX3, CCDC159, CCDC200, CCDC50, CCDC54, CCDC59, CCDC83, CCDC86, CCDC88A, CCDC92, CCN1, CCND3, CCNG1, CCNI, CCNT1, CCNT2, CCNYL1, CCS, CD302, CD74, CD81, CDAN1, CDC25C, CDC73, CDH15, CDH17, CDR2L, CEACAM7, CELF6, CEP63, CEP83, CEP85L, CEPT1, CERS6, CFAP141, CFAP300, CFAP36, CFAP44, CFD, CFLAR, CHAF1A, CHCHD10, CHD4, CHD6, CHMP1A, CHMP3, CHRM3, CHRNA9, CHST12, CHSY1, CIART, CIITA, CIMIP2B, CKLF-CMTM1, CLDN18, CLN8, CLU, CMTM4, CMTM7, CMTM8, CNDP1, CNFN, CNN1, CNN2, CNNM2, CNOT1, CNPY3, CNTNAP2, COG8, COL4A4, COL4A5, COLQ, COMMD1, COMMD10, COMMD6, COQ8B, CORO1C, COX7A2L, CPLANE1, CPLANE2, CPLX1, CPNE4, CPQ, CPSF6, CPTP, CRABP2, CRACR2B, CRELD1, CRIP1, CRIP2, CRIP3, CRLS1, CROT, CRY2, CRYBG3, CSGALNACT1, CSRNP1, CSTL1, CTDSP1, CTF1, CTSC, CTSS, CXADR, CYP4B1, CYP4X1, CYRIA, D2HGDH, DBF4B, DCAF1, DCAF12, DCAF13, DCP2, DCTN1, DCXR, DDN, DDOST, DDX31, DDX5, DDX60, DECR1, DEF6, DELE1, DENND1A, DENND4A, DGKE, DHODH, DHRS12, DIAPH1, DIAPH2, DIP2B, DKKL1, DLG1, DLG2, DLG5, DMKN, DMRTC1B, DMXL1, DNAH2, DNAJB6, DNAJC1, DNAJC13, DNAJC25, DOCK1, DOCK9, DOHH, DOP1B, DPCD, DPH6, DPM2, DPP10, DPP6, DPP8, DPY19L4, DRC8, DSCC1, DTD1, DTNB, DUS4L, DUSP1, DYNC2LI1, DYNLRB1, DZIP1L, DZIP3, E2F6, EBF1, ECHDC1, ECHS1, ECT2, EDF1, EED, EEF1A1, EEF1D, EEF2, EFHC1, EGR3, EHD2, EHF, EIF2AK2, EIF2S2, EIF4E3, EIF4G2, EIF4G3, ELAPOR2, ELFN1, ELK4, ELMOD3, EMC10, EMC3, EML4, ENDOD1, ENPP5, ENTPD5, ENTPD7, EPG5, EPHA5, EPHX2, EPS15, EQTN, ERBB4, ERC1, ERCC4, ERCC6, ERCC6L2, ERG, ERGIC1, ERICH2, ERMP1, ERP44, ETFA, ETV1, EVPL, EXOSC2, EXPH5, EXT2, EYA1, EZR, FAM13B, FAM13C, FAM153A, FAM162B, FAM167B, FAM168B, FAM185A, FAM187B, FAM228A, FAM228B, FAM241A, FAM53A, FAM89B, FANCC, FARP1, FARS2, FARSA, FASN, FASTKD2, FBL, FBLN1, FBXL19, FBXL22, FBXO25, FBXO34, FBXO4, FBXW4, FCN2, FERRY3, FGD5, FGF11, FGF12, FH, FHDC1, FHL2, FIG4, FLNA, FLNB, FN1, FNDC3A, FOXA1, FOXC1, FOXO3, FOXP1, FOXP3, FRA10AC1, FRMPD3, FRY, FSIP1, FTH1, FUBP1, FUS, FXN, FXR2, G6PC3, GABARAP, GABRB3, GABRD, GALK2, GALNT10, GALNT16, GAREM2, GATA2, GATAD2B, GATD3, GBP7, GCFC2, GCG, GCNT2, GCNT4, GDF1, GDPD1, GEMIN4, GFM1, GFPT1, GFUS, GGCT, GGT6, GLB1L2, GLB1L3, GLYATL2, GLYCTK, GMPR, GNA15, GNG10, GNGT1, GNL2, GNLY, GNPAT, GOLGB1, GOLT1A, GPATCH11, GPATCH2L, GPHA2, GPR107, GPR108, GPR160, GPR45, GPX7, GRAMD1A, GRAMD1C, GRB7, GREB1, GRHPR, GRID2IP, GRIN3A, GRIP1, GRPR, GRXCR2, GSDMD, GSE1, GSR, GTF2F1, GULP1, GUSB, H2BC18, H2BC21, H2BC4, H3-3B, H3C15, H6PD, HACL1, HAPLN3, HBG2, HBS1L, HCFC1, HCST, HDAC5, HDAC8, HECTD4, HELZ, HERPUD2, HEXIM1, HEY1, HFE, HFM1, HHIPL1, HIP1R, HIPK4, HLA-A, HLA-B, HLA-C, HLA-DRB5, HMBOX1, HMGN1, HNRNPA2B1, HNRNPF, HNRNPM, HOMER2, HOOK1, HOOK3, HOXA13, HOXB13, HOXD10, HOXD11, HPRT1, HPS1, HPSE2, HPX, HRH2, HSD17B4, HSF4, HSF5, HSP90AB1, HSPA12B, HSPA14, HSPA1B, HTR3B, HYAL2, HYDIN, IBA57, IDH2, IFIT3, IFITM2, IFT52, IGLON5, IGSF5, IGSF9B, IKZF2, IL11, IL17RB, IL31RA, IL32, IL40, ING1, ING5, INHBB, INPP4A, INSL6, INSR, INTS3, INTS5, INTS8, IPPK, IQCN, IQSEC1, ISCA2, ITCH, ITFG1, ITPA, ITPR2, ITSN2, IZUMO1R, JADE1, JAKMIP3, JMY, JOSD1, JUNB, JUND, KANK2, KANSL1, KAZN, KBTBD11, KCNG3, KCNMB3, KCNN4, KCNS3, KDELR1, KDM4E, KDM6B, KIAA0753, KIAA1328, KIAA1671, KIAA2013, KIF1C, KIF27, KIFBP, KIZ, KLC2, KLF15, KLF16, KLHL2, KLHL29, KLHL5, KLK1, KLK2, KLK3, KLK4, KMT2C, KMT5A, KRTCAP3, KYAT1, KYAT3, LACC1, LAMC1, LARP4B, LCOR, LEPROTL1, LIG3, LIMA1, LIMCH1, LOC124902694, LPIN1, LRATD1, LRBA, LRP11, LRPPRC, LRRC37A2, LRRC37A3, LRRC56, LRRC61, LRRK1, LSR, LTAP1, LTBR, LUC7L3, LY75, LY75-CD302, LY96, LYPLA1, LYPLAL1, MAFF, MAGED1, MALT1, MAMSTR, MAP2K5, MAP3K11, MAP3K12, MAP4K3, MAPK10, MAPK7, MAPKAPK3, MARCHF2, MARVELD3, MAST4, MATR3, MBD1, MBOAT1, MBTPS2, MCC, MCCC1, MCFD2, MCM9, MCUR1, MDN1, MECOM, MED25, MED28, MEGF6, MELTF, METAP2, METTL13, METTL15, METTL21A, METTL22, MGA, MICAL2, MICALL1, MICU1, MICU3, MIEN1, MIMS1, MIPOL1, MIS18A, MISFA, MMP20, MNAT1, MORN1, MPND, MPPED2, MPV17, MRE11, MRPL21, MRPL23, MRPS10, MRPS18A, MRPS22, MS4A10, MS4A18, MTA3, MTCH2, MTG1, MTHFD2, MTMR4, MTO1, MUC12, MUC20, MUC3A, MUSK, MXRA7, MXRA8, MYC, MYH11, MYH3, MYL4, MYL6, MYL9, MYO5A, MYOF, MYOZ1, MZB1, N4BP1, N4BP2, NAALADL2, NADSYN1, NAP1L1, NARF, NARS1, NASP, NAT14, NAV3, NBEA, NCAPD3, NCKAP1, NCOA1, NCOA3, NCOR2, NDRG1, NDRG4, NDUFB5, NDUFS1, NDUFS2, NDUFS4, NECAP2, NEDD4, NEFH, NEIL2, NEK11, NELFB, NFAM1, NFATC3, NFIX, NFU1, NHEJ1, NICN1, NIT2, NKX2-2, NKX3-1, NME4, NOP2, NOTCH2, NOXRED1, NPAT, NPEPPS, NPHP1, NPIPA3, NPIPA5, NPLOC4, NPR3, NPTXR, NR2F2, NRIP3, NSMCE2, NSUN2, NT5C, NT5C1B-RDH14, NT5C2, NTRK3, NUAK1, NUDT4, NUP107, NUP153, OPHN1, OPTN, OR2T10, OR51E2, ORAI3, ORM1, ORMDL1, ORMDL3, OSER1, OTUD6B, OTULIN, P2RX1, P2RY2, P3H3, P4HA1, PAAF1, PABIR3, PALD1, PALM3, PAM, PAPLN, PAQR6, PAQR7, PARD3, PARD3B, PARL, PARP14, PARP8, PATL2, PAWR, PBX3, PBXIP1, PCBP1, PCBP2, PCDH10, PCDH12, PCDH18, PCDHB11, PCDHB3, PCF11, PCMTD1, PCNX4, PCSK7, PDCD10, PDCD6IP, PDCD7, PDE1A, PDE1C, PDE3B, PDE4D, PDE4DIP, PDE8B, PDLIM5, PDS5A, PDXDC1, PDZD11, PDZD8, PDZRN3, PELI3, PER2, PER3, PFAS, PFKFB1, PFKFB3, PFKM, PGR, PHKB, PHRF1, PIAS3, PIBF1, PICK1, PIGX, PIGZ, PIK3R1, PIP4P2, PITPNM3, PKD1, PKDREJ, PKP4, PLA1A, PLA2G2A, PLA2G7, PLCB1, PLCB4, PLCH1, PLCH2, PLD4, PLEKHB2, PLEKHM1, PLEKHM3, PLGRKT, PLPP1, PLPP2, PLPP4, PLPPR1, PLXNB2, PM20D2, PMPCA, PMVK, PODN, POLA2, POLE4, POLR2F, POLR2J2, POTEC, POTEM, PP2D1, PPA2, PPARGC1A, PPDPF, PPFIA2, PPFIBP2, PPIL4, PPIL6, PPM1G, PPP1R12B, PPP1R13B, PPP1R1B, PPP1R21, PPP2R2D, PPP3CA, PPP4R1, PPP5C, PPRC1, PRAC1, PRAC2, PRDM16, PRDX2, PRDX4, PRIM2, PRKCD, PRKCE, PRKDC, PRKRIP1, PROM2, PRPF3, PRR16, PRSS23, PRUNE2, PRX, PSD3, PSEN1, PSENEN, PSMA4, PSMB2, PSMD11, PSME4, PSMG4, PSPN, PTBP3, PTEN, PTGES2, PTGIR, PTGR2, PTK6, PTMS, PTPN20, PTPRK, PTPRM, PTS, PUDP, PXDN, PYCR3, PYROXD2, QRICH2, R3HDML, RAB10, RAB41, RAB6C, RAB7A, RAB9A, RABL6, RACK1, RAD17, RALGPS1, RANBP2, RANBP3, RAPGEF1, RARB, RASL12, RASSF7, RBL2, RBM14-RBM4, RBM25, RBM42, RBMS3, RCOR3, RDH11, RECQL4, RERE, RETREG1, REXO1, RFFL, RFPL1, RFTN1, RFWD3, RGPD5, RGPD6, RGS5, RHAG, RHBDD2, RHPN2, RIC1, RIF1, RILPL2, RLN1, RMDN3, RNF11, RNF126, RNF139, RNF14, RNF144B, RNF207, RNF40, RNF6, RNLS, ROCK2, RORC, RPL13, RPL13A, RPL18A, RPL23, RPL26L1, RPL28, RPL3, RPL30, RPL32, RPL35, RPL38, RPL39, RPL4, RPL9, RPLP0, RPLP1, RPP14, RPRD2, RPS11, RPS15, RPS15A, RPS18, RPS19, RPS19BP1, RPS20, RPS28, RPS3, RPS3A, RPS6, RREB1, RRP7A, RSPO1, RTN1, RTN4, RUFY1, RUFY2, RUNX2, RXRB, SACK1D, SACK1H, SAMD13, SAMD5, SAMD8, SASH1, SCAF1, SCAMP1, SCARA3, SCARB1, SCGB2A2, SCMH1, SCRN2, SDC2, SDF4, SDHA, SEC16A, SEC22A, SEC63, SECISBP2L, SECTM1, SELENOW, SEMA4B, SEMA6A, SENP7, SEPTIN11, SERGEF, SERINC5, SERPINF2, SETD1B, SETX, SF3A2, SF3B3, SFTA2, SGCD, SGCG, SGSM2, SH2D4A, SH3D19, SH3PXD2A, SHANK2, SHANK3, SHBG, SHISA9, SHLD1, SHMT1, SHROOM2, SIL1, SIPA1L3, SIRAL1, SIRT2, SIRT6, SLC12A2, SLC12A7, SLC14A2, SLC16A10, SLC16A5, SLC16A8, SLC19A2, SLC22A23, SLC22A5, SLC25A25, SLC25A42, SLC25A43, SLC25A6, SLC28A2, SLC29A1, SLC30A3, SLC30A4, SLC33A2, SLC35A3, SLC35D1, SLC35D2, SLC35F4, SLC35F5, SLC36A1, SLC36A4, SLC37A1, SLC37A3, SLC38A11, SLC38A9, SLC39A10, SLC39A11, SLC41A1, SLC45A2, SLC45A3, SLC49A4, SLC4A10, SLC4A5, SLC66A2, SLC6A16, SLC7A1, SLC9A4, SLC9A5, SLCO5A1, SLFN11, SLFN12, SLX9, SMAD5, SMAD6, SMARCA4, SMCO4, SMG1, SMG5, SMS, SMUG1, SMURF2, SMYD3, SMYD4, SNAPC3, SNRPN, SNX2, SOBP, SOCS5, SOD3, SORCS2, SORD, SORT1, SP8, SPA17, SPATA45, SPCS1, SPECC1, SPG21, SPICE1, SPIRE1, SPON2, SPOPL, SPRYD7, SPTBN1, SREBF2, SRPRA, SRSF7, SS18L2, SSBP2, SSR2, STAT2, STAT5B, STEAP2, STK3, STK39, STOM, STRN, STX17, STX8, STXBP6, SUCLG2, SUPT20H, SUPV3L1, SVIL, SYCP2L, SYNCRIP, SYNE3, SYNJ2, SYNM, SYNPO2L, SYT17, SYT3, SYT7, SYTL2, TAGLN, TAMM41, TANC1, TANC2, TBC1D12, TBC1D24, TBC1D30, TBC1D8B, TBCEL, TBL1Y, TBP, TCEA1, TCEANC, TCF12, TCTN2, TDRP, TEDC1, TEF, TEFM, TENM1, TET2, TGM4, TGOLN2, THADA, THEM4, THOC5, THSD7A, TIA1, TIE1, TIMM10, TJP2, TLCD3A, TMBIM4, TMBIM6, TMC5, TMCC3, TMED4, TMEM106A, TMEM178A, TMEM184A, TMEM184B, TMEM242, TMEM255B, TMEM268, TMEM39A, TMEM43, TMEM45A, TMEM45B, TMEM50B, TMEM59, TMEM87A, TMF1, TMIE, TMPRSS2, TMSB4X, TMSB4Y, TMTC4, TNFAIP1, TNFRSF14, TNFRSF19, TNFRSF8, TNFSF10, TNRC18, TNRC6C, TNS1, TNS2, TOMM70, TOPBP1, TOR1B, TP53, TP53I13, TP53INP1, TPCN2, TPM2, TPM4, TPO, TPT1, TRAF4, TRAP1, TRIB2, TRIB3, TRIM2, TRIM3, TRIM35, TRIM37, TRIM5, TRIM58, TRIM59, TRIM68, TRIP11, TRMT2B, TRMT61B, TRNT1, TRO, TRPC4AP, TRPM7, TRPV1, TSC22D1, TSHZ2, TSLIG2, TSPAN1, TSPAN15, TSPAN9, TSPO, TSSK3, TTC12, TTC23, TTC39B, TTC8, TTI1, TTLL12, TUBB6, TUBGCP6, TULP4, TUSC3, TXNL4B, TYW2, UBA52, UBAP1L, UBAP2L, UBB, UBC, UBE2E1, UBE2E3, UBE2F, UBE2L3, UBE2N, UBE2V1, UBE2W, UBE2Z, UBE3A, UBE4B, UBR1, UBR2, UBTF, UFD1, UNC45B, UNC5C, UPK3A, UQCR10, URB1, USP13, USP24, USP25, USP28, USP32, USP40, USP54, USP9Y, UTRN, UTY, UVSSA, VAX2, VEGFA, VIPAS39, VIRMA, VMP1, VPREB3, VPS29, VPS37A, VPS37C, VPS39, VPS45, VWA1, VWA2, VWA5B1, WAPL, WDPCP, WDR25, WDR62, WDR73, WDR75, WDR81, WDTC1, WHAMM, WWOX, XK, XKR8, XNDC1N, XPA, XPO1, XPO7, XYLB, YBEY, YDJC, YEATS4, YTHDF1, ZBTB11, ZBTB5, ZCCHC17, ZCWPW2, ZDHHC1, ZDHHC12, ZDHHC23, ZDHHC6, ZFAT, ZFHX3, ZFP3, ZFP37, ZIC5, ZKSCAN1, ZMYM2, ZMYND8, ZNF212, ZNF26, ZNF264, ZNF276, ZNF280D, ZNF292, ZNF322, ZNF334, ZNF33A, ZNF407, ZNF432, ZNF446, ZNF485, ZNF519, ZNF543, ZNF544, ZNF546, ZNF572, ZNF587, ZNF589, ZNF594, ZNF596, ZNF606, ZNF613, ZNF615, ZNF618, ZNF628, ZNF652, ZNF668, ZNF678, ZNF680, ZNF696, ZNF704, ZNF705G, ZNF71, ZNF710, ZNF736, ZNF765, ZNF782, ZNF783, ZNF814, ZNF84, ZNF843, ZNF892, ZNG1A, ZNG1E, ZNRD2, ZSCAN25, ZYG11A

Column: 13059_2014_426_MOESM4_ESM.xlsx-Table_S13-Unnamed_23
Genes (1318): AARS1, ABAT, ABCA4, ABCB4, ABCC11, ABCC4, ABCG5, ABL1, ACACB, ACAD11, ACAD8, ACAT1, ACCS, ACER3, ACOT9, ACP3, ACR, ACRV1, ACSL5, ACSL6, ACTB, ACTG1, ACTR3B, ACTR8, ADAM11, ADAMTS17, ADAMTS4, ADAT1, ADCY5, ADGRB1, ADI1, ADRM1, ADSS1, AFG3L2, AHNAK2, AJM1, AKNA, AKT2, ALOXE3, ALS2CL, AMBP, AMD1, AMH, ANK2, ANKDD1A, ANKH, ANKK1, ANKRD11, ANKRD12, ANKRD24, ANKRD30BL, ANKRD40, ANKRD50, ANO1, ANO4, ANTXR2, ANXA10, ANXA4, ANXA5, AOPEP, APIP, APOBR, APOL3, AQP9, ARFGEF2, ARFGEF3, ARHGAP19, ARHGAP20, ARHGAP24, ARHGAP27, ARHGAP31, ARHGAP42, ARHGDIA, ARHGEF10, ARHGEF17, ARHGEF18, ARHGEF38, ARL13A, ARL15, ARL17A, ARLN, ARMC5, ARMC6, ARMC7, ARMC9, ARMH4, ASB8, ASH1L, ASXL2, ATAD3C, ATAD5, ATE1, ATF1, ATF4, ATG101, ATG14, ATG16L1, ATP2A3, ATP5PB, ATP6V0A2, ATP6V0C, ATP6V1B1, ATRAID, ATXN1, ATXN3, AURKC, AUTS2, B2M, B3GALT6, B3GALT9, B3GAT1, B3GNT2, B3GNT6, B4GALT1, B4GALT7, BACE2, BAD, BAG6, BAIAP2L2, BBX, BCAP29, BCL2L11, BCL7C, BEGAIN, BLNK, BMP6, BMPR1A, BMPR1B, BNIP3, BRWD1, BSDC1, BTF3, BTG3, BTRC, C11orf16, C11orf24, C16orf89, C19orf18, C19orf47, C1QTNF12, C1QTNF3, C1orf116, C1orf162, C1orf198, C21orf58, C22orf23, C2orf42, C5, C5orf34, C6orf47, C8orf33, CACNG1, CALM3, CAMK2A, CAMLG, CAPN7, CAPS, CAPZB, CASP8, CASR, CCDC112, CCDC116, CCDC134, CCDC144A, CCDC148, CCDC149, CCDC191, CCDC200, CCDC32, CCDC50, CCDC59, CCDC8, CCDC88C, CCN3, CCND3, CCNI, CCNT1, CCNT2, CCNY, CCP110, CD151, CD37, CD4, CD6, CD74, CD79A, CD9, CDC25B, CDC27, CDC42BPB, CDC42EP2, CDC50B, CDIP1, CDK5R1, CDYL2, CEACAM6, CELF4, CELSR1, CEP89, CERS6, CFAP141, CFAP276, CFAP44, CFAP53, CFAP69, CFAP77, CGAS, CHCHD10, CHD4, CHDH, CHMP1A, CHMP3, CHMP7, CHN1, CHRM3, CHRM4, CHRNA5, CHST12, CHSY1, CIB4, CITED1, CKLF-CMTM1, CLASP1, CLDN18, CLIP3, CLU, CMSS1, CMTM4, CMTM7, CMTM8, CNTNAP2, CNTNAP3B, COG1, COL26A1, COL4A5, COLQ, COMMD10, COMT, COPS2, COQ6, COX7A2L, CPA6, CPLANE1, CPLX1, CPS1, CPSF6, CPT1A, CRABP2, CRACR2B, CREB1, CRIP1, CRIP2, CRLS1, CRYBB3, CSF1R, CSGALNACT1, CTNNA1, CTNNA3, CUBN, CWC22, CXADR, CYB5R2, CYC1, CYP2R1, CYP3A5, CYP3A7, CYP46A1, CYP4B1, CYP4X1, CYSTM1, DCAF12, DCP2, DCTN1, DCUN1D1, DDOST, DDX56, DEAF1, DENND2D, DEUP1, DEXI, DGKD, DHCR7, DHFR, DHRS4, DHX15, DHX35, DIO2, DLG2, DMGDH, DNAH1, DNAH2, DNAJC10, DNAL1, DNAL4, DNASE2B, DNM3, DOCK3, DOCK6, DPCD, DPF1, DPP6, DRD4, DSCAM, DTWD2, DTYMK, DUS4L, DUSP1, DYNLRB1, DYNLT2, DYRK1B, DZIP1L, E2F3, E2F6, ECHDC2, EEF1A1, EEF1D, EEF2, EEFSEC, EFCAB13, EHBP1, EHBP1L1, EHF, EHMT1, EIF2B5, EIF4E3, EIF4G2, EIF4G3, ELFN1, ELK4, ELMO2, ELMOD3, ELOVL2, ELOVL4, ELOVL7, EMC7, EML4, ENOX2, ENTPD5, ENTREP2, EOGT, EPHA6, EPN2, ERCC6L2, ERG, ERH, ERICH2, ERMP1, ERP27, ERVMER34-1, ESRP1, ESRRB, ESS2, ETFBKMT, ETFDH, ETV1, ETV2, EXOC6B, EXT2, EYA1, EYA3, FAAP20, FAM153A, FAM174B, FAM184B, FAM187B, FAM216A, FAM222B, FAM228A, FAM53A, FANCC, FAP, FAT2, FAT3, FBXL13, FBXL18, FBXL19, FBXO25, FBXO33, FBXO34, FBXW12, FBXW2, FBXW4, FCER1G, FCN2, FECH, FGF10, FHDC1, FHIP1A, FHL2, FITM2, FLT4, FN1, FNDC1, FNDC3B, FOXA1, FOXB2, FOXK2, FOXO3, FOXO6, FOXP1, FRMPD2, FRY, FSIP2, FSTL3, FUT2, FXR2, FXYD3, FZD4, FZD6, FZR1, GABARAP, GABPB1, GABRR1, GAL3ST2, GALK1, GALM, GALNT14, GALNT9, GALR1, GAPVD1, GATA1, GATA3, GATAD2B, GBP4, GCC2, GCFC2, GCG, GCHFR, GCNT4, GEMIN4, GFM1, GFPT1, GGCT, GIT1, GJB1, GLB1L3, GLRX2, GLYATL1, GMCL1, GMDS, GNPDA1, GPATCH8, GPR107, GPR157, GPR75, GPRC5B, GRB7, GREB1, GRIA1, GRID2IP, GRIN2D, GRIN3A, GRIP1, GRM3, GSDMB, GSDMD, GSE1, GSN, GTF2F1, GTPBP1, GUCA1B, GXYLT1, GZMB, H2BC21, H2BC4, H3C14, H3C15, HAAO, HACL1, HADH, HADHA, HBG2, HDAC5, HDLBP, HECTD4, HEMK2, HERC1, HERPUD2, HEXIM2, HFE, HFM1, HIPK4, HKDC1, HLA-A, HLA-B, HLA-C, HLA-DRB1, HMGN1, HNRNPH1, HNRNPM, HOMER2, HOXA13, HOXD8, HOXD9, HP, HPS1, HPSE2, HPX, HRAS, HSD11B2, HSD17B6, HSDL2, HSFX1, HSP90AB1, HSPA1A, HSPBAP1, HTD2, HTR3A, HYDIN, IBTK, ICE1, ICMT, IDH2, IFT172, IGHMBP2, IGSF5, IGSF9B, IL12RB1, IL17RB, IL17REL, IL23A, IL5RA, IL7, IMMP2L, INPP5D, INPP5E, INTS4, INTS9, IP6K1, IPO8, IPPK, IQANK1, IQCK, IQCN, IQSEC1, IRS2, ISL1, ISOC2, ISX, ITCH, ITFG1, ITGB6, ITSN2, IZUMO1R, IZUMO2, JADE1, JAK2, JAKMIP3, JMJD6, JOSD2, JPT1, JRKL, JUND, KALRN, KANSL1, KANSL1L, KASH5, KAT8, KAZN, KBTBD11, KCNG3, KCNIP3, KCNK3, KCNK7, KCNS3, KDM4E, KDM6B, KIAA0319, KIAA0753, KIF26B, KISS1, KIZ, KLB, KLC2, KLF12, KLF15, KLF16, KLF4, KLF5, KLHL29, KLHL5, KLK15, KLK2, KLK3, KMT5A, KPNA4, KPNB1, KREMEN1, KRTDAP, L3MBTL1, LAMTOR4, LARP4B, LCLAT1, LCTL, LDAH, LDLR, LEPROTL1, LHFPL2, LIG3, LIMS1, LINGO4, LIPE, LIPJ, LOC124902694, LPAR1, LPP, LRIG2, LRPPRC, LRRC14, LRRC37A3, LRRC56, LRRC69, LRRC74A, LRRC9, LRRCC1, LRRK1, LSAMP, LSR, LTAP1, LTBP2, LTBP4, LY6G5C, LYPD5, LYPLA1, LYZ, M1AP, MAFF, MAGEA9, MAGEB17, MAGI1, MAJIN, MAMDC2, MAP2, MAP3K5, MAP4K5, MAP6D1, MAP7, MAPK10, MAPK8IP1, MARCHF10, MARCHF2, MARCHF7, MASTL, MATN2, MBTPS2, MCAT, MCF2L2, MCFD2, MDN1, MED15, MED16, MED4, METTL2A, MFGE8, MGP, MIA2, MICALL1, MICU2, MIEN1, MIER1, MIER2, MINPP1, MIPEP, MIPOL1, MLEC, MLLT1, MLNR, MMP25, MMRN2, MND1, MNT, MOB2, MOB3B, MORN1, MRE11, MRNIP, MROH2B, MRPL10, MRPL11, MRPL3, MRPL50, MRPL58, MRPS14, MRPS18A, MS4A10, MTCL3, MTHFD2, MTMR7, MUC12, MUC3A, MUC4, MUCL3, MYADM, MYBBP1A, MYC, MYH11, MYH7B, MYO10, MYOF, MYOZ1, NADSYN1, NAPEPLD, NARS2, NAT14, NAV3, NCBP2, NCKAP1, NCKAP5, NCOR2, NDRG4, NDST2, NDUFAB1, NDUFB2, NEB, NEDD4L, NEFH, NEK11, NFE2L3, NFIB, NFIX, NFKBID, NFRKB, NFU1, NIPA2, NIT2, NKX2-6, NKX3-1, NLRP6, NME4, NOC3L, NOL3, NOLC1, NOP2, NOP53, NOTCH2, NOXRED1, NPIPA3, NPM2, NPR2, NR4A1, NR5A2, NRXN1, NT5C1B, NTN1, NTNG2, NUAK1, NUCKS1, NUDCD2, NUDT10, NUDT17, NUMB, NUMBL, NUP210, OAZ1, OBSCN, OPHN1, OR2T27, OR2T8, OR4F17, OR51E1, OR51E2, ORAI3, ORMDL1, OSBPL2, OSBPL9, P4HA1, PAK2, PAOX, PAPSS2, PAQR6, PARP1, PARP6, PARVB, PAX3, PAX5, PBX3, PBXIP1, PCBD2, PCBP3, PCDH12, PCDHB12, PCDHB7, PCDHGA8, PCF11, PCMT1, PCNX2, PCNX4, PCP4, PDCD7, PDE4DIP, PDLIM5, PDXDC1, PER3, PEX11G, PEX5L, PFKFB1, PHACTR1, PHC3, PHF12, PHKB, PHLPP2, PHPT1, PHYHD1, PIEZO1, PIEZO2, PIGZ, PIK3C2B, PIK3C2G, PIP4P2, PIP5KL1, PITPNM3, PKDCC, PLA2G12A, PLA2G2A, PLA2G7, PLAUR, PLCB3, PLCH2, PLEKHB2, PLEKHG4, PLEKHG7, PLEKHO1, PLG, PLGRKT, PLLP, PLPP1, PLPP4, PLPPR1, PLPPR2, PLXNC1, PMVK, POC1A, POC5, PODXL, POGLUT3, POLDIP2, POLG2, POLR2F, POLR3C, POR, POTEG, POTEM, PPA2, PPARD, PPDPF, PPFIA1, PPIL4, PPM1E, PPM1G, PPM1L, PPM1M, PPP1CB, PPP1R12C, PPP1R13B, PPP1R14D, PPP1R3F, PPP1R42, PPP2R3A, PRAC1, PRAC2, PRELID3A, PRF1, PRKCQ, PROM2, PROP1, PRPSAP1, PRPSAP2, PRRC2A, PRRT3, PRX, PSCA, PSENEN, PSIP1, PSPN, PTDSS1, PTEN, PTGES2, PTGES3, PTGIS, PTHLH, PTK6, PTOV1, PTPN6, PTPRN2, PUDP, PXDN, PXDNL, PYROXD2, QRFP, RAB13, RAB38, RAB41, RAB6B, RAB6D, RAB8A, RAB9A, RABL6, RACK1, RAD17, RAD21, RAD23B, RAD51, RADIL, RAMP1, RANGRF, RAPGEFL1, RARB, RARRES2, RB1, RBCK1, RBL2, REEP1, RETSAT, REV3L, REXO1, RFFL, RFPL1, RGPD2, RGS4, RHBDD1, RHOH, RHPN2, RIC1, RIGI, RILPL2, RINL, RIOX2, RLN1, RNF112, RNF135, RNF139, RNF14, RNF168, RNF43, RNLS, ROBO2, ROCK2, RORA, RPL24, RPL26L1, RPL27, RPL3, RPL35, RPL39L, RPL5, RPL7, RPRD1B, RPRD2, RPS28, RPS4X, RSAD1, RUFY4, RYBP, SACK1B, SAMD5, SAPCD2, SARAF, SASH1, SATL1, SCAF4, SCAPER, SCART1, SCFD1, SCN1B, SCNN1G, SCO1, SEC16A, SEC62, SEC63, SELENOO, SEMA6A, SEPTIN11, SEPTIN4, SERINC2, SERINC5, SERPINA1, SERPINF1, SERPINF2, SESN2, SETD1B, SETD6, SGCD, SGCG, SH2D4A, SH3D19, SH3GL1, SH3GL2, SH3KBP1, SH3RF1, SH3RF2, SH3TC2, SHANK2, SHBG, SHCBP1L, SHISA8, SHISAL2A, SHOC1, SHPK, SIGLEC15, SIM2, SIRAL1, SIRAL2, SIRT2, SIRT6, SIRT7, SIX4, SKOR1, SLC12A8, SLC14A1, SLC16A8, SLC18A2, SLC1A7, SLC23A3, SLC25A25, SLC25A42, SLC25A45, SLC25A5, SLC25A6, SLC27A5, SLC30A3, SLC30A4, SLC35E3, SLC35E4, SLC38A11, SLC41A1, SLC44A4, SLC45A3, SLC47A2, SLC49A4, SLC4A11, SLC4A5, SLC51B, SLC52A1, SLC60A1, SLC6A16, SLC71A1, SLC9A7, SLCO5A1, SLCO6A1, SLF2, SLFN11, SLFN12, SLX9, SMAD2, SMAD4, SMAD9, SMCR8, SMG5, SMIM26, SMOC2, SMS, SMTNL1, SNAP91, SNRNP200, SNX1, SNX24, SOBP, SOS1, SPACA6, SPATA13, SPATA24, SPATA45, SPATA9, SPG21, SPICE1, SPINK4, SPON2, SPOUT1, SPRYD7, SPTBN1, SPTBN2, SQLE, SRBD1, SRPRA, SRSF4, SSR2, STAMBP, STAP2, STARD3, STARD9, STAT5A, STK24, STMN4, STN1, STON1, STON2, STXBP6, SULF2, SULT1C4, SUPT20H, SUSD6, SUV39H2, SYCE2, SYNGR2, SYNM, SYNPO2L, SYT1, SYT17, SYT2, SYTL2, TAF2, TAF7, TANC1, TANC2, TARBP1, TARS3, TASL, TBC1D12, TBC1D24, TBC1D30, TBX3, TCEA1, TCF12, TDRD1, TDRD6, TDRP, TECTA, TENM2, TERF1, TEX19, TEX53, TFCP2, TFPT, TGFA, TGFBRAP1, THADA, THAP1, THBS1, THOC5, THUMPD2, TIA1, TJP2, TK1, TKT, TLCD3A, TMC5, TMC6, TMED8, TMEM102, TMEM106B, TMEM114, TMEM156, TMEM184A, TMEM184B, TMEM187, TMEM190, TMEM255B, TMEM41B, TMEM63A, TMEM67, TMEM79, TMEM87A, TMEM9B, TMIE, TMPRSS2, TMSB4Y, TNFAIP2, TNFAIP8, TNFSF15, TOB2, TOM1L2, TOMM70, TOP1MT, TOR1A, TOR4A, TOX2, TOX3, TP53, TPD52, TPPP, TPRG1L, TPRKB, TRAF3IP3, TRAPPC2, TRIM22, TRIM25, TRIM3, TRIM5, TRIM58, TRIP10, TRIP11, TRMT2B, TRO, TRPC7, TSC22D3, TSHB, TSHZ1, TSHZ2, TSLIG2, TSPAN15, TSPEAR, TSSC4, TTC23, TTC39A, TTC6, TTLL12, TTLL3, TTLL7, TTYH2, TUBB6, TULP4, TWIST1, TYW1, TYW2, UBAC1, UBAP1L, UBC, UBE2D2, UBE2E1, UBE2E3, UBE2L3, UBE2N, UBE4B, UBQLN4, UBR1, UBR2, UBR4, UBXN6, UEVLD, UGCG, UHRF2, UNC13C, UNC45B, UNC5C, UNC5D, URB1, USP20, USP31, USP45, USP50, USP54, USP6, USP9Y, UTP20, UVSSA, VAX2, VDAC2, VIPAS39, VMP1, VPREB3, VPS35, VPS39, VPS4A, VPS9D1, VRK1, VSNL1, VSTM2L, VWA2, WAPL, WDFY2, WDR43, WDR81, WDR89, WDSUB1, WHAMM, WNT1, WNT5B, WWC3, XBP1, XDH, XIRP1, XKR9, XNDC1N, XRRA1, XYLT1, YAP1, YWHAQ, ZBED4, ZBTB42, ZBTB43, ZBTB5, ZC3H12B, ZCWPW2, ZER1, ZFAND2A, ZFAT, ZFHX3, ZIC2, ZMYND19, ZNF180, ZNF212, ZNF232, ZNF311, ZNF318, ZNF331, ZNF334, ZNF410, ZNF417, ZNF43, ZNF445, ZNF487, ZNF510, ZNF565, ZNF587, ZNF606, ZNF614, ZNF618, ZNF628, ZNF629, ZNF638, ZNF646, ZNF652, ZNF680, ZNF704, ZNF705D, ZNF705G, ZNF710, ZNF778, ZNF780B, ZNF782, ZNF783, ZNF814, ZNF831, ZNF835, ZNG1E, ZSCAN21, ZSWIM6, ZUP1
